Gene lists read by software from the paper's tables and supplementary files (Rummagene). Names were converted to human gene symbols, whatever the organism studied; row order is not kept.

Genes (5): MAPK1, MAPK3, MET, RAF1, STAT3
Column: pone.0306345.s002.xlsx-Fig_5-Gab1

Paper: PMC11210754
